Paper: PMC13744657
Source: Rummagene, which extracts columns of genes from supplementary tables. Genes are given as human symbols even where the study used another organism, and not in the table's order.

Column: v1.xml-Table_2-Genes
Genes (7): GAPDH, TAC1, TACR1, CXCL5, PADI4, MMP9, VEGFA
